Paper: PMC13336884
Gene lists read by software from the paper's tables and supplementary files (Rummagene). Names were converted to human gene symbols, whatever the organism studied; row order is not kept.

Column: ADVS-9999-e76157-s003.xlsx-Table_SS2-gene_name; ADVS-13-e76157-s003.xlsx-Table_SS2-gene_name
Genes (138): ABCF1 ACLY ACTN1 ANXA5 ATP13A1 ATP1A2 ATP5F1C BIRC2 CC2D2B CCDC12 CCDC15 CCDC187 CCT8 CDC37 CKAP4 COPG2 CPT1A CROCC DBF4 DDB1 DDX21 DDX5 DNAJC10 DSG1 DSTN EBNA1BP2 ECH1 EEF1E1 EEF2 EIF4A1 EMD ENGASE ENTHD1 EPPK1 ETFA EVI5L EYS FOLR1 FUBP1 GFPT1 GHRH GNA12 GNAS GNB4 H1-10 H1-2 HLA-C HNRNPA2B1 HNRNPD HNRNPH1 HP1BP3 HRNR HSPA1L HSPA4L IFT172 IQGAP3 IRAG2 KCTD7 KPRP LGALS3 LTBR MCM5 MLH3 MT-CO2 MTHFD1 MUC16 MYOF NARS1 NOP2 NPEPPS NUCLEOLIN OR9A4 OSTC PAICS PCBP2 PDHB PDLIM1 PFKFB1 PGAM5 PKN1 PKN2 PNPT1 PRC1 PRKDC PSMA4 PTGES PTPN13 PUM1 RNH1 RPL17 RPL18 RPL27A RPL35 RPL36AL RPS16 RPS19 RPS23 RPS4X RPS5 RPS9 RSF1 SART1 SBNO2 SCFD1 SCFD2 SLC25A11 SLC3A2 SLC9C1 SOWAHD SREK1IP1 STAT1 STXBP2 SURF1 SYNE2 TAGLN2 TGM2 TLL1 TMPO TOPBP1 TRAF2 TRAP1 TRIM28 TRPM2 TSG101 TSPO TUBA1C TUBB UBXN1 UQCRC1 USP15 USP9X VAPA VARS1 WDR43 YWHAB ZEB1 ZNF518B ZNF736
